Paper: PMC5143499
Source: Rummagene, which extracts columns of genes from supplementary tables. Genes are given as human symbols even where the study used another organism, and not in the table's order.

Column: npp2016194x1.docx-2-Unnamed_0
Caption: Click here for additional data file
Genes (32): SP4, BBOX1, LHPP, CDH18, NFE2L3, GNL3, VCAN, SMG7, LAMC2, ATG7, ITGB1, GRM8, CACNA1C, SLFN12L, SIRT1, RORA, UGT2A1, UGT2A2, EIF3F, IGSF9B, PBRM1, NALF1, SYNE3, GRM7, CDH13, NLGN1, ATF3, ACYP2, NMNAT2, ATP6V1B2, LY86, CELF1
